Paper: PMC8209497
Source: Rummagene, which extracts columns of genes from supplementary tables. Genes are given as human symbols even where the study used another organism, and not in the table's order.

Column: Table_3.XLSX-Sheet1-node1
Caption: Click here for additional data file
Genes (10): CDC42, CFL1, CFL2, HSP90AA1, LIMK1, PAK1, RAC1, RHOA, RHOB, RHOC

Column: Table_3.XLSX-Sheet1-node2
Caption: Click here for additional data file
Genes (10): CFL1, CFL2, HSP90AA1, LIMK1, PAK1, RAC1, RHOA, RHOB, RHOC, ROCK1
